Paper: PMC8857546
Source: Rummagene, which extracts columns of genes from supplementary tables. Genes are given as human symbols even where the study used another organism, and not in the table's order.

Column: mmc3.xls-DEG-Table_S2_Significantly_dysregulated_genes_in_subgroup_A_and_C
Caption: Table S2. Significantly dysregulated genes in subgroup A and C
Genes (709): AADAC, ABI3, ABI3BP, ACACB, ACOT7, ACP5, ACSS1, ACTA2, ACTG2, ADA, ADAM33, ADAMDEC1, ADCY5, ADGRL2, ADRA2A, AGR3, AHNAK, AHNAK2, AIF1, AIM2, AK4, AKR1B10, AKR1C3, AKR7A3, ALDH3A1, ALOX5AP, ALYREF, ANGPTL1, ANO1, ANO5, ANXA10, AOC1, APOBEC3C, APOBEC3G, APOBEC3H, APOC1, APOD, APOE, APOL1, APOL2, APOL3, AQP5, ARHGAP6, ARHGAP9, ARHGDIB, ARHGEF10, ARHGEF26, ARHGEF37, ARL14, ARL4C, ARRDC4, ASF1B, ATF5, ATP1A2, ATP2A3, ATP2B4, AURKB, B2M, B3GALT5, B3GNT7, BAMBI, BARX1, BATF, BATF2, BCAS1, BCL2A1, BCL2L12, BEX2, BIRC5, BST2, BTNL8, BUB1, C14orf132, C19orf38, C1QA, C1QB, C1QBP, C1QC, C1orf162, C2, C2CD4B, C3AR1, C3orf70, C7, CA2, CA9, CACNA1C, CACNA1H, CACNA2D1, CALB1, CALD1, CALHM6, CAMK2N2, CAPN13, CAPN6, CAPN8, CAPN9, CARD16, CASP1, CASQ2, CAVIN2, CCDC136, CCDC9B, CCL13, CCL18, CCL3, CCL3L3, CCL4, CCL4L1, CCL5, CCL8, CCNA2, CCNB1, CCNB2, CCR1, CCR5, CD14, CD163, CD2, CD27, CD274, CD300A, CD300LF, CD320, CD38, CD3D, CD3E, CD3G, CD4, CD40, CD48, CD52, CD53, CD7, CD74, CD86, CD8A, CD8B, CDC20, CDC25A, CDC42BPA, CDC45, CDCA4, CDCA5, CDH17, CDHR2, CDHR5, CDT1, CEACAM5, CENPH, CENPM, CENPW, CHGA, CHI3L1, CHST11, CIITA, CIMAP1B, CKB, CKLF, CKS2, CLDN23, CLEC4E, CLIC6, CLIP3, CLU, CMBL, CMTM7, CNN1, CNTFR, CNTNAP1, COL11A1, COL4A5, CORO1A, CPED1, CPS1, CPXM2, CREB3L1, CSPG4, CSRP1, CST1, CST7, CTLA4, CTSB, CTSC, CTSF, CTSW, CX3CL1, CXCL1, CXCL10, CXCL11, CXCL13, CXCL14, CXCL9, CXCR3, CXCR6, CYBA, CYBB, CYBRD1, CYP2C9, CYP3A5, DAAM2, DDR2, DES, DIXDC1, DMD, DMKN, DMPK, DOK2, DST, DTYMK, DUOX2, DUSP2, DYNC2I2, ECHDC2, ECRG4, EIF5A, ELAPOR1, ELN, EML1, EPHA7, EPSTI1, ERN2, ETV7, F5, FAM174B, FAM177B, FAM3B, FAM3D, FASLG, FAT4, FBL, FBXL22, FBXO32, FCER1G, FCGBP, FCGR1A, FCGR2A, FCGR3A, FER1L6, FHL1, FILIP1, FILIP1L, FLNC, FMO5, FOXF1, FOXF2, FOXM1, FPR1, FPR3, FUT3, FUT6, FYB1, G0S2, GAPDH, GBP1, GBP4, GBP5, GCNT3, GFRA1, GGT6, GIMAP4, GINS2, GMFG, GNAZ, GNG12, GNLY, GOLGA8A, GP2, GPC3, GPR171, GPR25, GPSM3, GPT, GPX1, GREM2, GSTA1, GUCY2C, GZMA, GZMB, GZMH, GZMK, GZMM, H1-4, H2AC20, H2AX, H4C3, HAPLN3, HAVCR2, HCK, HCST, HEPH, HGD, HHLA2, HK3, HLA-B, HLA-C, HLA-DMA, HLA-DMB, HLA-DOA, HLA-DOB, HLA-DPA1, HLA-DPB1, HLA-DQA1, HLA-DQA2, HLA-DQB1, HLA-DQB2, HLA-DRA, HLA-DRB1, HLA-DRB5, HLA-F, HMGA1, HMGB2, HMGCS2, HMOX1, HSD3B7, HSPB6, HSPB7, HSPB8, HSPG2, ICAM1, IDO1, IER5L, IFI35, IFIT3, IFITM1, IFITM3, IFNG, IGLL5, IGSF6, IHH, IKZF3, IL12RB1, IL15RA, IL18BP, IL27RA, IL2RA, IL2RB, IL2RG, IL32, IL33, IL4I1, IRAG1, IRF1, ISG15, ITGA7, ITGA8, ITGAE, ITGAL, ITGB2, IYD, JPH2, KANK2, KBTBD11, KCNE2, KCNH2, KCNK15, KCNMA1, KCNMB1, KCNN4, KIF2C, KIFC1, KIT, KLF9, KLHDC7B, KPNA2, KRT18, KRT6A, KRT7, KRT8, LAG3, LAIR1, LAMP3, LAP3, LAPTM5, LCK, LCP1, LCP2, LDB3, LILRB2, LILRB4, LIMD2, LIMS2, LMNB1, LMNB2, LMOD1, LONRF2, LPP, LPXN, LRIG1, LRRC25, LRRC31, LSP1, LST1, LTBP1, LTBP4, LY6E, LY96, MAMDC2, MAOA, MAOB, MAP1B, MAP4K1, MARCO, MATN2, MCM2, MCM4, MCM5, MCM7, MELTF, MEP1A, MFAP4, MGLL, MICB, MIF, MIS18A, MLPH, MMP12, MMP9, MND1, MNDA, MRGPRF, MRPS2, MS4A4A, MS4A8, MSR1, MSRB3, MT2A, MTURN, MUC20, MUC3A, MUC5AC, MUC6, MUCL3, MYBL2, MYH11, MYLK, MYO1A, MYO7B, MYOCD, MYOM1, MZB1, NBEA, NCAPH, NCF1, NCF2, NDNF, NEGR1, NEK2, NFE2L3, NFIA, NIBAN1, NKG7, NLRC5, NME1, NOB1, NPC1L1, NPM3, NPTX1, NPTXR, NR0B2, NR1I2, NR3C2, NTN1, NUSAP1, NYNRIN, OAS2, OGN, ONECUT2, ONECUT3, ORC1, OSCAR, PAFAH1B3, PARM1, PBK, PBX1, PCLAF, PCNA, PCSK1N, PDCD1, PDE5A, PDGFRA, PDIA2, PDK4, PDZRN3, PGC, PGM5, PILRA, PIM2, PKD1, PLA2G10, PLA2G2A, PLA2G2D, PLA2G7, PLAAT4, PLEK, PLIN4, PLN, PMAIP1, PODN, POLD1, POP7, POPDC1, POU2AF2, PPARGC1A, PPP1R12B, PPP1R14A, PPP1R14B, PPP1R3C, PPP1R9A, PRAP1, PRELP, PRF1, PRIMA1, PRKAB2, PROM1, PROM2, PRUNE2, PSAT1, PSCA, PSMB10, PSMB8, PSMB9, PSME1, PSME2, PTGER2, PTK6, PTMA, PTPRN2, PTPRS, PTTG1, PYCARD, PYGB, RAC2, RAI2, RAMP1, RANBP1, RAP1GAP, RBP4, RBPMS2, RCAN2, RCC1, REEP1, REPS2, RETREG1, RFC2, RFLNA, RGMA, RGS19, RHBDF2, RIPK2, RNASE2, RNASE6, RNASEH2A, RORC, RPL22L1, RPL35, RPS19, RPS2, RRM2, S100A8, S100A9, SACK1E, SAMSN1, SAPCD2, SASH3, SCARA3, SCD, SCGB2A1, SCNN1A, SDS, SECTM1, SELENBP1, SELENOP, SEMA6A, SERPINB9, SERTAD4, SETBP1, SFN, SGCD, SGK2, SH2D2A, SHC2, SHISAL1, SHMT2, SI, SIGLEC10, SIPA1L2, SIRPG, SIT1, SKA3, SLA2, SLAMF7, SLAMF8, SLC13A2, SLC15A3, SLC16A2, SLC17A9, SLC22A3, SLC26A3, SLC2A10, SLC34A2, SLC44A4, SLC4A4, SLC5A1, SLC60A1, SLC6A19, SLC6A20, SLC6A8, SLC7A5, SLC9A2, SLC9A4, SLCO2A1, SMAD9, SMOC2, SMPX, SMTN, SMYD1, SNRPB, SNX10, SOCS1, SORBS1, SPARCL1, SPDEF, SPEG, SPI1, SPINK4, SPON1, SPP1, SRGN, SSTR1, STAT1, STMN1, STX11, SULT1B1, SULT1C2, SVIL, SYNM, SYNPO2, SYTL2, TACC2, TACR2, TAP1, TAP2, TCEA3, TENT5B, TFCP2L1, TFF1, TFF2, TFF3, TIPE2, TK1, TM4SF20, TM4SF4, TM4SF5, TMEM151A, TMOD1, TMSB10, TNFAIP6, TNFRSF18, TNFRSF4, TNFSF13B, TNFSF9, TNS1, TNS4, TNXB, TOMM40, TPI1, TPM1, TPM2, TPPP, TPX2, TREM2, TRIM22, TROAP, TSPAN18, TSPAN2, TSPAN7, TSPAN8, TTLL7, TUBA1B, TYMP, TYMS, TYROBP, UBD, UBE2C, UBE2L6, UBE2S, UBE2T, UPK1B, VAMP5, VIPR1, VNN1, VSIG1, VSIG2, VSIG4, VSNL1, VSTM2L, WARS1, WAS, WFDC2, WLS, WNK2, XCL2, YIF1B, ZDHHC12, ZEB1, ZNF683, ZNF703, ZWINT

Column: mmc5.xls-Cox-Table_S4_Prognostic_genes_identified_by_using_univariate_Cox_analyses_in_GC
Caption: Table S4. Prognostic genes identified by using univariate Cox analyses in GC
Genes (44): AADAC, AK4, APOD, ASF1B, BATF2, C14orf132, CALD1, CCDC136, CDC25A, CDC45, COL4A5, DDR2, DMD, F5, FUT6, GPC3, GPSM3, GPX1, IER5L, KIF2C, KLF9, LMNB2, MICB, MSRB3, NFE2L3, NPTX1, NTN1, OGN, PDK4, PDZRN3, PPP1R14A, PSAT1, RAI2, RAMP1, SETBP1, SGCD, SLC5A1, SLCO2A1, TK1, TSPAN18, TSPAN7, UBE2T, UPK1B, VSTM2L
